Paper: PMC9496762
Source: Rummagene, which extracts columns of genes from supplementary tables. Genes are given as human symbols even where the study used another organism, and not in the table's order.

Column: cancers-14-04536.nxml--TRIM
Caption: outcome [36]. An increasing number of TRIMs are involved in glioma development and progression (**Table 2**)  Main TRIM protein family members implicated in gliomasC-IVTRIM17TRIM21TRIM22TRIM47TRIM65C-VTRIM31C-VITRIM28TRIM33C-VIITRIM32C-VIIIC-Xno-RingTRIM44TRIM66
Genes (10): TRIM11, TRIM13, TRIM28, TRIM3, TRIM31, TRIM32, TRIM45, TRIM67, TRIM8, TRIM9

Column: cancers-14-04536.nxml--Group
Genes (11): TRIM17, TRIM21, TRIM22, TRIM28, TRIM31, TRIM32, TRIM33, TRIM44, TRIM47, TRIM65, TRIM66
